Gene lists read by software from the paper's tables and supplementary files (Rummagene). Names were converted to human gene symbols, whatever the organism studied; row order is not kept.

Genes (11): ABCG2, CXCL14, GATA4, HAND1, KRT14, KRT15, LIN28A, MUC16, PAX6, SOX2, ZEB2
Column: mmc1.pdf-1-Antibody; mmc3.pdf-7-Antibody

Genes (18): ABCG2, COL8A1, CXCL14, GATA4, HAND1, KRT14, KRT15, LIN28A, LUM, MKI67, MUC16, NANOG, PAX6, PODXL, POU5F1, SOX2, TP63, ZEB2
Column: mmc1.pdf-1-Marker_gene; mmc3.pdf-7-Marker_gene

Paper: PMC11252539
